Paper: PMC9682313
Source: Rummagene, which extracts columns of genes from supplementary tables. Genes are given as human symbols even where the study used another organism, and not in the table's order.

Column: BCN-13-247.nxml--Unnamed_0
Caption: DNA Polymerase 2x Master Mix Red (Ampliqon A/S, Denmark) and selective primers described in **Table 1**  Primer sets used for gene analysis by RT-PCR and quantitative real-time PCROCT4ANANOGSOX2KLF4LIN28PAX6NESNEFLEN1GLI1LMXB1NURR1THB2MGAPDH
Genes (13): EN1 SOX2 LIN28A NANOG NES NR4A2 KLF4 PAX6 GLI1 B2M NEFL TH GAPDH
